Gene lists read by software from the paper's tables and supplementary files (Rummagene). Names were converted to human gene symbols, whatever the organism studied; row order is not kept.

Genes (6): GAPDH GPX4 IER3 IL6 SIRT2 SLC7A11
Column: v1.xml-Table_1-Name

Paper: PMC13675931
